Paper: PMC13540598
Source: Rummagene, which extracts columns of genes from supplementary tables. Genes are given as human symbols even where the study used another organism, and not in the table's order.

Column: v1.xml-Table_2-Myriad_ProNet
Genes (11): GLMN, GRAP2, ZYX, CBL, GAB1, RANBP9, PLCG1, GRAP, PIK3R3, GRB2, HGF

Column: v1.xml-Table_2-UniHI
Genes (43): RANBP9, SHC1, VAV1, CTNNB1, PLCG1, FGF7, INPP5D, DNAJA3, YWHAZ, HGFAC, MST1, CBL, HGS, STAT3, PIK3R1, GLMN, PLXNB1, GAB1, PTPN11, IL32, GRB2, PTPRJ, INPPL1, SMC1A, FAS, SNX2, PTPRB, BAG1, CNR1, SH3KBP1, PCBD2, EGFR, MUC20, HGF, SRC, DAPK3, SPSB1, RANBP10, CASP3, USP4, CTTN, ITGB4, SNAPIN

Column: v1.xml-Table_2-IPA
Genes (54): PLG, SPSB2, GRB2, PTPRF, PTPN11, STAT3, FAS, PLAUR, RASA1, PIK3R2, SPSB4, PLXNB3, PIK3C2B, PTPA, PIK3R1, ELF3, JUP, WT1, MITF, SP1, DSG1, SPSB3, CTNNB1, BAG1, PLAU, GAB2, PLCG1, JUN, SRC, CTTN, FOS, F2, NRP1, CD82, EGFR, MBP, EHF, MYH4, CBL, CD44, PLXNB1, EZR, SP3, GAB1, SHC1, TP53, RANBP9, MST1R, CBLB, SPSB1, PLXNB2, HGF, CRKL, GLMN
